Gene lists read by software from the paper's tables and supplementary files (Rummagene). Names were converted to human gene symbols, whatever the organism studied; row order is not kept.

Genes (15): ADAMTS1, DDIT4, GADD45B, HSPA1B, INSIG1, MID1IP1, PPP1R15A, PVR, SAT1, SCD, SNAI2, TRIM28, TXNIP, ZFP36L1, ZNF503
Column: v1.xml-Table_4-Gene

Genes (19): ADAMTS1, DDIT4, GADD45B, H1-2, HSPA1B, HSPA8, INSIG1, KRTAP19-1, KRTAP21-2, MID1IP1, PPP1R15A, PVR, SAT1, SCD, SNAI2, TRIM28, TXNIP, ZFP36L1, ZNF503
Column: v1.xml-Table_4-ENSG_number

Genes (13): CCDC89, DBI, DNAJA2, FAM89B, ID3, NSMF, PCYT2, POLR2L, PPP1CA, RAC3, TIMM8B, UNCX, VPS35
Column: v1.xml-Table_5-Gene

Genes (12): CCDC89, DBI, DNAJA2, FAM89B, ID3, NSMF, POLR2L, PPP1CA, RAC3, TIMM8B, UNCX, VPS35
Column: v1.xml-Table_5-ENSG_number

Paper: PMC13665591
